Paper: PMC4021615
Source: Rummagene, which extracts columns of genes from supplementary tables. Genes are given as human symbols even where the study used another organism, and not in the table's order.

Column: 1748-7188-9-11-S2.xlsx-test3_ChIPBase-TF
Caption: factors that may regulate lncRNAs, mainly in thyroid and prostate. This set includes NRF1, E**2**  Additional file 2: Table S2The full output of the second and the third tests (including their intersection) for tissue-specific lncRNAs  Click here for file
Genes (76): EP300 NFYA E2F4 TCF12 GATA1 SETDB1 GTF2B NFYB HSF1 REST BDP1 FOXP2 SMAD3 HEY1 FOSL2 ZBTB33 E2F1 ZNF263 SREBF1 SPI1 TCF7L2 FOXH1 BCL11A BATF CTCF BHLHE40 ELF1 CEBPB NR2C2 XRCC4 FLI1 ERG STAT1 SMARCC1 SMARCC2 RXRA ATF3 BRF1 MED12 GATA6 BACH1 E2F6 SREBF2 PPARGC1A SIRT6 GATA2 STAT2 SMAD4 HNF4A BCL3 ETS1 AR ZNF711 FOXA2 MYC JUN CDX2 BRF2 CEBPA POLR3A YY1 ZNF274 SRF SIX5 TAF1 SPDEF NANOG NFE2 TFAP2A IRF4 RARA ZZZ3 SUZ12 EBF1 POU2F2 SP1

Column: 1748-7188-9-11-S2.xlsx-intersection-ChIPBase_TF
Genes (45): NFE2 ETS1 FOXH1 E2F6 CEBPB BCL3 IRF4 FOXA2 HSF1 GATA2 TFAP2A SMARCC1 ZNF263 ERG AR MED12 FLI1 TCF12 NFYA FOSL2 E2F4 GATA1 BHLHE40 RXRA GATA6 ELF1 FOXP2 SRF CDX2 RARA SREBF1 SPI1 TCF7L2 ZBTB33 BATF NFYB YY1 HNF4A POU2F2 STAT1 CTCF EBF1 SP1 CEBPA BACH1

Column: 1748-7188-9-11-S2.xlsx-intersection-longest_common_substring_between_JASPAR_and_ChIPBase_TFs
Genes (70): TF BACH1 TCF7L2 FOXP2 FOXH1 STAT1 NFYA SPTBN1 NFASC JUN EBF1 BATF HSF1 HNF4A PPARG GTF3A GATA2 MMP12 NFE2 PRB3 RXRA CD44 LTF E2F1 ZBTB33 FOSL2 RAX YY1 USF1 TFF2 CEBPB E2F4 TCF12 LIPG SRF BHLHE40 FLI1 NFYB ZNF263 SPI1 PAX5 AR ELF1 SP1 MAX SOAT1 HP FOXA2 FOXA1 POU2F2 MYC XPR1 SMAD2 TBXT CEBPA PLOD1 CTCF EGR1 E2F6 ETS1 CFI NRF1 CDX2 GPR85 ERG JUND HCRT GATA1 FOS TRIM63
